Paper: PMC8431785
Source: Rummagene, which extracts columns of genes from supplementary tables. Genes are given as human symbols even where the study used another organism, and not in the table's order.

Column: ijms-22-09620.nxml--Gene_Symbol
Caption: S2. A list of the top 18 frequently identified interaction proteins is shown in **Table 1**  A list of 18 human OGT-interacting proteins with the highest identification eventsHCFC1TET2BAP1OGASETD1ATRAK1OGTTET1NUP62WDR5NUP62CLSIN3ADIDO1RBBP5TAB1TRAK2HIVEP1TET3
Genes (18): BAP1, DIDO1, HCFC1, HIVEP1, NUP62, NUP62CL, OGA, OGT, RBBP5, SETD1A, SIN3A, TAB1, TET1, TET2, TET3, TRAK1, TRAK2, WDR5
